Paper: PMC12580880 (part 2 of 20)
Source: Rummagene, which extracts columns of genes from supplementary tables. Genes are given as human symbols even where the study used another organism, and not in the table's order.

Column: CAS-116-3066-s010.xlsx-Uterus_down-Uterus_M_1450
Genes (9): ARID5A ASF1A ATF3 C11orf96 CNOT6 DUSP8 JUND PPP1R15A RFX7

Column: CAS-116-3066-s010.xlsx-Uterus_down-Uterus_M_1535
Genes (54): ACTB ADAMTS2 ADCY5 AMIGO2 ARHGAP1 CCDC30 COPZ2 DES DPH5 EFNB3 EXTL1 GNG3 HCFC1R1 HSD11B1 IL17RA IRS1 LDLRAD2 MCAM MEDAG MMP19 MRTFA MXRA7 MYEF2 MYLK3 MYO7B NPAS3 NUDT18 PBX3 PCED1B PCSK7 PDLIM2 PIGT PITX1 POPDC2 PPP1R36 PPP1R9A PYGB RDH5 SLAIN1 SLC25A4 SLC9A7 SNAPC1 SNX21 STX1B SULT1C4 SYNM TCF20 TNFAIP3 TNS1 UBXN2B UPK1A USH2A VWA2 WFDC10B

Column: CAS-116-3066-s010.xlsx-Uterus_down-Uterus_M_1588
Genes (20): ACHE ADGRF4 AFAP1L1 DEPTOR DERA DNAJC13 HPR KCNH4 LGR4 LRCH2 NOX4 PALS1 PEX2 RAD50 RSPH3 SLC8B1 STON1 ULK3 USP25 VLDLR

Column: CAS-116-3066-s010.xlsx-Uterus_down-Uterus_M_183
Genes (161): A4GALT ACER2 ADA AHCYL2 AP5Z1 APOL1 APOL6 ARPC1B ASH2L ATP6V0E1 BATF3 C1orf122 C22orf23 C6orf141 CAPS2 CCDC150 CD63 CEACAM19 CHFR CHST13 CNIH3 CNN2 CNOT12 COL8A2 COMMD4 COQ7 CSF1 CTSA CYP11A1 CYP19A1 DACH2 DET1 DEXI DNAJC27 DPP9 DUSP23 DUSP6 EFCAB11 EFHD2 ELANE ELOVL1 ENDOG ERGIC1 ESRRA ETHE1 FAM161A FAM219A FAM50A FANCM FHIP2B FLOT1 FLOT2 GBA1 GBP1 GFPT2 GLMP GLRA3 GLRX GLTP GMNC GPX1 GRN GTF2H1 H1-3 HK1 HRH1 IFNAR2 IFT52 IL4R IRF9 KAT6B KCNV2 KIF1C KIFAP3 L2HGDH LENG9 LSMEM1 LTBR MAGEE1 MAGI3 MANBA MAP2K3 MBOAT2 MCEE MFF MGAT1 MVP NDP NIBAN2 NMNAT3 NUP54 OR2C1 PEX3 PHKG1 PLA1A PLEKHB1 PLEKHD1 PMS2 PNMA8A PNP PRICKLE3 PRMT9 PTGER1 PTPN4 PVR RAB40B RABAC1 RAD9B RAET1E RHOG RLIG1 RPRD2 S100A3 SAP130 SDF4 SH3BGRL3 SHPK SKIC2 SLC10A3 SLC19A3 SLC22A14 SLC35A1 SLC52A3 SLC6A8 SLITRK1 SPATC1 ST6GALNAC6 TEAD4 TEP1 TGIF2-RAB5IF TIRAP TMEM106C TMEM229A TMSB10 TNFRSF1A TNFRSF1B TPD52L2 TRMT2B TSBP1 TSPAN14 TTC7A TUBA1C TYW1 UBXN8 USP51 VRK1 VWA1 VWA5A VWC2 YY2 ZBTB25 ZBTB7B ZCCHC4 ZNF135 ZNF26 ZNF527 ZNF558 ZNF559 ZNF649 ZNF75D ZNF782

Column: CAS-116-3066-s010.xlsx-Uterus_down-Uterus_M_19
Genes (152): ACKR3 ADTRP AGBL4 AMOTL2 ARID1A ARID5A ARID5B ASF1A ATF3 ATP10A BCL7B BIN3 BRINP2 C11orf96 C17orf58 C17orf75 C6orf52 C8orf48 CBX8 CCDC15 CCDC177 CCN2 CDH8 CDR2 CEBPB CER1 CITED2 CLXN CNOT6 CNST COL1A1 COL3A1 COL5A2 CRADD CSRNP3 DEPP1 DNAJB4 DNMBP DRP2 DUSP3 DUSP8 ECE1 ELF1 EPHB4 ETS1 EYA4 FAM171B FANCF FGF14 FOSL2 FSTL3 FURIN GAK GEMIN2 GLIS3 GNG2 GPAM GPR173 GPRC5A GRIN3A HAUS1 HIVEP2 HOXA10 HOXA11 HOXA13 HOXA9 HS3ST2 IFFO2 IL20 IQCK IRF2BPL IZUMO1R JOSD1 JUND KBTBD6 KCNQ5 KLF6 LATS2 LGI2 LMNA LRRC3B MAFF MAGED1 MAP3K8 MCL1 MRPL30 MRPL35 MYCN NADK NAP1L3 NDEL1 NFKBIZ NPC1 NR2F2 NREP ORC3 OVCH1 PCYT1B PDC PDGFA PELI1 PIGM PLSCR2 PNRC1 PNRC2 POTEE PPP1R15A PTGS2 PXDC1 RAB32 RBP1 RFX7 RNF41 ROPN1B RRAS2 SACK1D SCHIP1 SDS SHC3 SLC13A3 SLC22A13 SMAD7 SMIM3 SPART SPATA2L SUGCT SVBP SWAP70 TAF5L TET1 THBS1 TIGD4 TMEM181 TNFAIP8 TNFRSF12A TRIB2 TSC22D2 TSHR TTC21B UBALD2 UNG WEE1 WWC3 ZBTB7A ZDHHC23 ZFP69 ZKSCAN3 ZNF157 ZNF233 ZNF492 ZNF66 ZNF789

Column: CAS-116-3066-s010.xlsx-Uterus_down-Uterus_M_1907
Genes (87): ABL1 ACADM ACTR6 ADRM1 AGPAT2 AP2A1 AP4S1 ARSK BBS10 BRI3 C18orf54 C2CD5 CDK11B CLASP2 CYTH1 DCAF5 DEDD DNM2 DNTTIP1 DPY19L4 DYNLT5 EAF2 ELL ETS2 FRMD8 FTH1 FTL GRK2 H2AZ1 HDAC7 HGS HLTF HSD17B14 ICAM5 IST1 KBTBD7 KCTD11 LZTS2 MAPKAPK2 MBLAC2 METRNL MRS2 NAPEPLD NFKBIB NOAZFP OSBPL6 OSGEPL1 PCGF2 PFKL PGS1 PLEKHF1 PLEKHM2 PLEKHO1 POC5 PRIM1 PSTK PTPN1 RELB RMI1 RNF145 S100A16 SCYL1 SIRT5 SKP2 SLC12A7 SLC25A40 SLC66A2 SPHK1 STX4 SUSD6 TCF25 THAP10 TMEM255B TNFAIP2 UAP1L1 UBALD1 UBE3D USP3 VPS37C VPS4A WHR1 YAE1 YY1AP1 ZC2HC1A ZNF30 ZNF391 ZNF672

Column: CAS-116-3066-s010.xlsx-Uterus_down-Uterus_M_198
Genes (127): ABL1 ACADM ACTR6 ADAM21 ADRM1 AGPAT2 AP1M1 AP2A1 AP4S1 ARSK BBS10 BRI3 C18orf54 C2CD5 CDK11B CFAP45 CIAO1 CLASP2 CYTH1 DCAF5 DEDD DNM2 DNTTIP1 DPY19L4 DYNLT5 EAF2 ELAC2 ELL ERLIN2 ETS2 FAM89B FRMD8 FTH1 FTL GDPGP1 GIN1 GRK2 GRK6 H2AZ1 HDAC7 HES6 HGS HLTF HSD17B14 ICAM5 IFT43 IKBKG IL4I1 IST1 JRKL KBTBD7 KCTD11 KRABD1 LRRC32 LRRCC1 LZTS2 MAPKAPK2 MBLAC2 MCRIP1 MED27 METRNL MRS2 NAPA NAPEPLD NFKBIB NFKBIE NOAZFP NUBP1 OSBPL6 OSGEPL1 PALB2 PCGF2 PFKL PGS1 PHLDA3 PITPNC1 PLEKHF1 PLEKHM2 PLEKHO1 POC5 PRIM1 PSTK PTCD2 PTPN1 PWWP2B PXMP4 RELB RMI1 RNF145 S100A16 SCYL1 SIGIRR SIRT5 SKP2 SLC10A1 SLC12A7 SLC25A40 SLC66A2 SLX4 SMCO4 SPHK1 STX4 SUSD6 SYDE1 TBC1D31 TCF25 THAP10 TMEM255B TNFAIP2 TRMT1L UAP1L1 UBALD1 UBE3D UFD1 USP3 VPS37C VPS4A WDR5B WHR1 YAE1 YY1AP1 ZC2HC1A ZNF219 ZNF280D ZNF30 ZNF391 ZNF672

Column: CAS-116-3066-s010.xlsx-Uterus_down-Uterus_M_1981
Genes (13): CCR9 GNPDA1 HAP1 ING1 RETREG2 RTL9 SIK2 SLC6A12 TMOD1 TRMT44 TWIST1 VGLL4 YIPF3

Column: CAS-116-3066-s010.xlsx-Uterus_down-Uterus_M_2045
Genes (37): ADAT2 ANKRD28 ATG4A ATP9A BCL2L10 BCL2L11 CASP12 CDK2AP1 FADS2 FKBP14 G6PD GABARAPL2 HMBS IFITM3 LAPTM4A MAF1 MYLIP NF2 NXPH3 OSBPL9 OTUD1 PHLPP1 PLXND1 PORCN PPP5C PROCR R3HDM1 SARAF SSC4D STMN3 SUN1 TERF2IP TRIM14 TUBG1 WDTC1 YPEL1 ZNF605

Column: CAS-116-3066-s010.xlsx-Uterus_down-Uterus_M_2120
Genes (15): ALG1L2 BATF BTK CD37 GPR65 IL5RA INHBC ITGAX KLHL6 LIF PTPN7 RHOH SAMSN1 SLC7A7 TNFSF13B

Column: CAS-116-3066-s010.xlsx-Uterus_down-Uterus_M_217
Genes (19): ARL8B ARMCX5 BAG3 CCDC27 CHAF1A ESR2 JDP2 LACTB2 MCUR1 NPTX2 NUP210L PAIP1 PCBD2 PNMA1 PRMT2 SPAG16 STAT1 UBQLN1 YWHAG

Column: CAS-116-3066-s010.xlsx-Uterus_down-Uterus_M_2246
Genes (13): AFAP1 CD44 CHCHD7 CPEB2 DYRK2 KCNA4 KCNQ3 MRAS PTTG1IP TCF24 TGFBR1 UBE2G1 UBE2H

Column: CAS-116-3066-s010.xlsx-Uterus_down-Uterus_M_2252
Genes (7): ACHE ADGRF4 DEPTOR DERA LRCH2 NOX4 ULK3

Column: CAS-116-3066-s010.xlsx-Uterus_down-Uterus_M_259
Genes (53): AK3 AKTIP APOD APP BFAR CCNI CD302 CDS2 CETN2 CHD2 CHP1 CLN5 CREBL2 CREG1 CSDE1 CSTF3 CTSH CYB5R5 CYBRD1 CYP2U1 DNAH8 DNAJC1 DYM EIF1AY ERRFI1 ESRRB FLYWCH2 FOXN3 JAK1 KBTBD3 LRRIQ1 MAP1LC3B MIMS2 MLST8 NUDT17 PET117 PPP2R5C PPP3CC RNF10 SERINC3 SLC2A9 SPATA17 SPRED2 SYNE2 TAB2 TDRD5 TLCD4 TLK2 USP9X WDFY3 WWP1 ZDHHC2 ZFAND5

Column: CAS-116-3066-s010.xlsx-Uterus_down-Uterus_M_260
Genes (25): ARSJ CIMAP1A CSNK2A2 DCUN1D2 ELP4 FAM53C GAB2 GPR20 KCMF1 MCOLN1 MRNIP RANBP9 RRAGC SENP5 SIAH1 SNX1 STAM STAU1 STX3 SUN3 TEDC1 TP53BP2 UBE2R2 WDR70 ZFYVE26

Column: CAS-116-3066-s010.xlsx-Uterus_down-Uterus_M_274
Genes (57): ABI1 ACTL10 AXDND1 BNIP3L CACUL1 CALM3 CBR1 CHRNB1 CLPX COA3 COQ9 CXorf65 DHX40 DPF3 ERAL1 ESCO1 FAM110C FHIP2A FRMPD4 GEMIN6 GPR45 IFI35 INSR KCNE3 KDM3A KHDC1 KLF3 LHFPL4 LNX2 MMACHC MRPS7 NANOS1 NOL12 NT5C2 OSER1 PCTP PMVK PRLHR PSEN1 QDPR RB1CC1 RBM33 RELL1 ROGDI SAMD8 SESTD1 SMAD9 SMURF2 TBC1D15 TIMM22 TMEM223 TMEM25 TTC9C TUT7 WDR83 ZNF12 ZNF160

Column: CAS-116-3066-s010.xlsx-Uterus_down-Uterus_M_276
Genes (70): AAMDC ABCG4 ATAT1 BCAN BSN BTNL2 CDC37L1 CDK20 CEP126 CERS6 CIB2 CITED1 CPEB3 DCAF6 EFR3B EGLN1 EIF4EBP2 EPB41L5 ERO1B FCHO2 FEZF1 FOXO3 GDF11 GOLGA4 HIPK3 HMGN1 KCTD9 LLGL1 MAML2 MORN4 NAT14 NEK7 NPFF OPTN PAFAH1B3 PGAP3 PIK3CA PIK3R2 PIP4K2B PPM1B PPP3CA PRRT4 PTPN12 RAB5B RAB8B RALBP1 RITA1 RNF32 SASH1 SDC1 SEPTIN10 SLC1A4 SNX31 SP100 SP110 SPATA24 SRGAP2C ST6GAL1 TARBP2 TDRD7 TMEM135 TMF1 TUBB TYRO3 VAV2 WWTR1 ZFP69B ZNF428 ZNF451 ZNF791

Column: CAS-116-3066-s010.xlsx-Uterus_down-Uterus_M_284
Genes (28): ABHD12 ABHD4 ADCYAP1R1 CA3 CCDC88A CDIPT ERCC8 FNDC8 GABARAP GLIPR1 GNPTG GPX4 KLHL21 PDSS2 PIGX PTPDC1 RAB33A RNGTT ROPN1 RRAGD SKA2 SLC10A7 SLC25A29 SQSTM1 TOM1 UCK1 UCN ZFP36L1

Column: CAS-116-3066-s010.xlsx-Uterus_down-Uterus_M_299
Genes (44): ADAMTS16 AFDN AFP AGT ALDH1A1 BGN BLOC1S3 CCDC80 COL1A2 DDX43 EIF4E2 F2RL2 FANCE FBXL7 FHOD1 FN1 HARBI1 HEPH IMP3 INSYN2A KCNE4 KCTD21 LLPH LOXL2 MIMS1 MT1F MT1G MXRA5 NKD2 ODAD2 PAGR1 PARP16 PBDC1 PLBD1 PLPP7 R3HDM2 SORCS3 SPARC SPON1 ST3GAL2 TMCC2 TTPA ZNF469 ZNF474

Column: CAS-116-3066-s010.xlsx-Uterus_down-Uterus_M_362
Genes (34): ABCB1 ABI3 ADCY4 ARHGAP31 BCL2L1 CACHD1 CBFA2T3 CHST11 CMTM8 DACH1 DHRS4 DHRS4L2 GABRG1 GNGT2 HSPA12B JAG2 KL LEPR LRIG1 MAPK11 MYH15 NADSYN1 NOTCH4 NPDC1 PABPC1L PKN3 RUNDC3B SEMA3G SHANK3 SLCO2A1 SMAGP SPOCK2 TBC1D30 TCF15

Column: CAS-116-3066-s010.xlsx-Uterus_down-Uterus_M_37
Genes (129): AASDHPPT ACKR2 ACTB ADAMTS2 ADCY5 ALDH3B1 AMIGO2 ANKRD2 ARHGAP1 ARHGEF10L ARHGEF4 B3GALT1 BEX2 C12orf75 C1QTNF1 CAPRIN1 CCDC30 CDAN1 CGNL1 CLCN5 CLCNKB CNTNAP3 CNTNAP3B COMMD3 COPZ2 CTR9 DDX23 DES DHRS7 DPH5 EFNB3 EXTL1 FTSJ3 GCAT GJA5 GLG1 GNG3 GRIP2 HACD3 HCFC1R1 HSD11B1 HTATIP2 IGF1 IL12A IL17RA IRS1 KRTAP5-7 LDLRAD2 LRRC38 LSM14B MCAM MEDAG MEGF11 MFN2 MMAA MMP19 MRTFA MSRB1 MTRFR MXRA7 MYEF2 MYLK3 MYO1H MYO7B NAALADL1 NCBP3 NDUFB5 NIT1 NKAPL NPAS3 NRF1 NUDT18 NUDT2 OCM PACS2 PAF1 PARP6 PBX3 PCED1B PCSK7 PDE4DIP PDLIM2 PEG3 PHLDA1 PIGP PIGT PITPNA PITX1 PLEKHA6 POPDC2 PPP1R36 PPP1R9A PYGB RASL11A RDH5 RTL6 RYBP SART3 SAXO4 SEMA3B SETD1A SLAIN1 SLC25A16 SLC25A4 SLC9A7 SMC4 SMIM20 SNAPC1 SNX21 STK32B STX1B SULT1C4 SYNM TCF12 TCF20 TMEM232 TNFAIP3 TNFSF12 TNS1 TRIM32 UBP1 UBXN2B UPK1A USH2A VWA2 WDR82 WFDC10B XPO7 ZIM2

Column: CAS-116-3066-s010.xlsx-Uterus_down-Uterus_M_38
Genes (175): AAK1 ABHD6 ACVR1 ADAM9 AFAP1 AFAP1L2 ANKFY1 ANO6 ANTXR2 AOC2 AP4E1 ARHGDIG ARK2N ARL3 ASB1 ATP6V1C1 ATXN1 BACE2 BAG2 BIRC2 BMP8B C14orf132 C1QTNF3 CCDC54 CCNY CD200 CD44 CDC42EP3 CDH13 CDYL CEP135 CFAP92 CHCHD7 CHEK1 CLEC4A CNKSR3 COLGALT2 CPEB2 CREB5 DCP2 DCUN1D4 DDI2 DIP2C DOCK3 DST DYRK2 ECRG4 EFNB1 ENPP1 EPS8 FAM86B1 FAM86B2 FARP2 FERMT1 FGF11 FILIP1L FOXO6 FSHR FYCO1 GAB1 GAREM1 GP5 GRID2IP GSC GUCY2C GYG1 HAAO HECA HIVEP1 HTRA3 HUNK ICOSLG IFNAR1 IGFL3 IL10RB ITGB1BP1 ITPKB KANK1 KBTBD2 KCNA4 KCNJ12 KCNJ6 KCNQ3 KRTAP5-1 LSM11 MAF MAMLD1 MB21D2 MCC MFAP3 MMP7 MMS19 MOSPD1 MRAS MRPS27 MTMR4 NACAD NAP1L2 NFE2L1 NSMAF OAZ3 OTOP2 PACSIN1 PCDHA8 PHLDB2 PKIG PKNOX2 PLA2G4A POP7 POU3F2 PPFIA1 PPP1R14C PPP2CA PRKCSH PTGFRN PTPN21 PTPRO PTTG1IP RAB23 RASGEF1B RBPJ RHEBL1 RIBC1 RNF19B RNPEP RSPH14 RTL3 SEPTIN6 SETD7 SGMS2 SH2D6 SHISAL1 SIRPD SKI SLC16A1 SLC35A5 SLC35E1 SNAI2 SNAP23 SNUPN SPIN3 STAC2 SUSD3 SYDE2 TBC1D25 TBX19 TCF24 TECPR2 TEX2 TEX9 TGFB2 TGFBR1 TIPE3 TJP1 TMEM123 TMEM200B TMEM245 TRPC3 TSPAN5 TUBA8 UBE2G1 UBE2H UBR2 USH1G WDR26 YPEL2 ZBTB5 ZCCHC14 ZFP36L2 ZMPSTE24 ZNF557 ZNF655 ZNF662 ZNF700 ZRANB1

Column: CAS-116-3066-s010.xlsx-Uterus_down-Uterus_M_458
Genes (37): AMOTL2 ARID5A ASF1A ATF3 C11orf96 C17orf58 CCN2 CITED2 CNOT6 CNST DRP2 DUSP8 ELF1 EPHB4 ETS1 GPR173 HOXA10 HOXA11 HOXA9 JUND KLF6 LATS2 PELI1 PNRC2 PPP1R15A RFX7 RNF41 RRAS2 SCHIP1 SPART SUGCT SVBP SWAP70 TET1 TSC22D2 WEE1 WWC3

Column: CAS-116-3066-s010.xlsx-Uterus_down-Uterus_M_482
Genes (21): ALDH3A2 ANXA11 CASTOR1 CAVIN1 CRIP2 CYB5R3 DMWD ENPEP ESYT1 GJA4 GNAI2 H3-5 LAMA5 LIMD1 MOB2 MYO1C PNN SCN1B SGK1 TBC1D10A TINAGL1

Column: CAS-116-3066-s010.xlsx-Uterus_down-Uterus_M_499
Genes (32): ADAM19 ARK2C CADPS COL4A1 COL4A2 CTAGE1 CYB5D1 DNAJC17 GOLGA8O HIRIP3 HMCN2 IGFBPL1 LETM2 LY6H MMP1 MMP3 NTM OR2T8 PCP4L1 PCSK6 PRAG1 PRKD1 PROKR1 PRSS53 PXDN SEZ6 SLITRK5 SMOC2 SPSB1 TMEM163 TMPRSS9 TSPAN11

Column: CAS-116-3066-s010.xlsx-Uterus_down-Uterus_M_552
Genes (102): ACKR2 ACTB ADAMTS2 ADCY5 ALDH3B1 AMIGO2 ANKRD2 ARHGAP1 ARHGEF10L ARHGEF4 B3GALT1 BEX2 C12orf75 C1QTNF1 CCDC30 CDAN1 CLCN5 CLCNKB CNTNAP3 CNTNAP3B COPZ2 DES DHRS7 DPH5 EFNB3 EXTL1 GCAT GJA5 GLG1 GNG3 GRIP2 HCFC1R1 HSD11B1 IGF1 IL12A IL17RA IRS1 KRTAP5-7 LDLRAD2 LRRC38 MCAM MEDAG MEGF11 MFN2 MMP19 MRTFA MSRB1 MTRFR MXRA7 MYEF2 MYLK3 MYO1H MYO7B NAALADL1 NKAPL NPAS3 NRF1 NUDT18 OCM PACS2 PAF1 PARP6 PBX3 PCED1B PCSK7 PDE4DIP PDLIM2 PHLDA1 PIGT PITPNA PITX1 PLEKHA6 POPDC2 PPP1R36 PPP1R9A PYGB RASL11A RDH5 SART3 SEMA3B SLAIN1 SLC25A16 SLC25A4 SLC9A7 SMC4 SNAPC1 SNX21 STK32B STX1B SULT1C4 SYNM TCF20 TNFAIP3 TNFSF12 TNS1 TRIM32 UBXN2B UPK1A USH2A VWA2 WFDC10B XPO7

Column: CAS-116-3066-s010.xlsx-Uterus_down-Uterus_M_555
Genes (38): ABHD6 AFAP1 AOC2 ARL3 BACE2 BMP8B CD44 CDC42EP3 CHCHD7 CPEB2 DYRK2 ECRG4 FOXO6 GAREM1 GRID2IP KCNA4 KCNQ3 MAF MB21D2 MMS19 MRAS NAP1L2 OTOP2 PKNOX2 PTTG1IP RBPJ SETD7 SNAP23 SNUPN SPIN3 SUSD3 TCF24 TGFB2 TGFBR1 UBE2G1 UBE2H USH1G ZBTB5

Column: CAS-116-3066-s010.xlsx-Uterus_down-Uterus_M_557
Genes (15): ANKFY1 ASB1 CREB5 DST FARP2 MAMLD1 MRPS27 NACAD PTPN21 PTPRO RSPH14 RTL3 SKI SLC35A5 ZMPSTE24

Column: CAS-116-3066-s010.xlsx-Uterus_down-Uterus_M_56
Genes (201): AADACL4 ACOX3 ACSBG2 ACTN4 ADAMTS15 ADM5 ADPRH AGFG1 AKAP12 ALDH1B1 ANGPT2 ANKRD35 ANOS1 AR ARG2 ARHGEF17 ARL9 ASIC4 BMAL2 BRF2 C1orf198 C20orf96 C6orf132 CALD1 CARD16 CASP1 CASP4 CATIP CCDC138 CCDC40 CCDC74A CCDC74B CCKBR CCND1 CCNYL1 CD160 CLEC1A CNGA3 COCH COQ10B CPNE8 CPXM2 CSF2RB CTIF CYS1 DCLK2 DENND2A DEPDC4 DGKH DOCK11 DOK5 ECI2 ENAH ENG EOGT ESM1 F2R F5 FAM181B FAM43B FAR2 FES FGF1 FGF16 FGF2 FGF9 FLT1 FMNL3 GALNT18 GBP6 GCK GLT8D1 GPHA2 GPR141 GPR176 GRB10 GRIK3 GRIN2A GRIN2D GRTP1 H4C12 HAPLN3 HAPSTR1 HARS2 HMCN1 HOXD1 HSD17B4 HTR6 IGHMBP2 IL32 IL3RA ILDR2 IMPA2 IQCJ-SCHIP1 ISM1 ITGA1 ITGA3 ITGB3 KALRN KAZN KCNE2 KCNMB4 KCTD8 KIAA0753 KIRREL3 LMCD1 LMLN LMO7 LOXL4 LRRFIP1 LRRTM4 MACF1 MARCHF2 MBNL3 MCTP1 MICAL2 MID2 MKS1 MLKL MRGPRE MTG1 MUC3A MYH10 MYH3 MYH9 MYOF NAALAD2 NBPF9 NKAIN3 NPTX1 NR2E3 NRG3 ORC5 OXER1 OXTR PALM2AKAP2 PCDHGA10 PCDHGA12 PCDHGA4 PCSK5 PDLIM3 PEAK1 PELO PHF24 PIP4K2A PLPPR4 PLRG1 PNMA2 POPDC3 PPEF2 PPIL3 PPP1R12C PRG4 PRSS50 PSMC3IP PTPN11 PTPN14 PTPRJ PVALB QRSL1 RAB6B RALGPS2 RBM4B REEP6 RFPL3 RFX2 RGPD4 RHOJ RIN3 RNF216 ROBO1 ROCK2 SAAL1 SAMD4A SCRN1 SERTAD4 SHROOM3 SLC20A2 SLC22A2 SLC2A11 SLC35F3 SQOR STEAP3 SYT2 TBC1D5 TCERG1L THBS4 TMEM145 TMEM39B TNC TRIM29 TRIM44 TRIO VASH1 VCAM1 ZNF296 ZNF385C ZNF512 ZNF750 ZNF90 ZSCAN10

Column: CAS-116-3066-s010.xlsx-Uterus_down-Uterus_M_601
Genes (71): A2ML1 ACAD8 ACHE ACSM5 ADGRF4 ADI1 AFAP1L1 AKAP13 ANKS1A ATP6V1H B3GAT1 BAIAP2 BBOF1 BCO1 C3orf49 CAPN14 CIDEC CPEB4 DEPTOR DERA DNAJC13 EN1 EVA1C FAM153A FAM199X FEV FOXO1 FUBP3 GLB1L2 GLB1L3 HPR HR ITGA6 ITPR1 JPH1 KCNH4 LGR4 LRCH2 MYO3B NAA11 NBPF3 NKD1 NOX4 OSGIN2 PALS1 PDZRN3 PEX2 PGM5 PLCG2 PLCL1 PLOD2 PLPP5 POSTN RAD50 RHBDL3 RLN1 RNF128 RSPH3 SLC35F2 SLC8B1 SMIM17 STON1 TMEM252 TMEM53 TNIK ULK3 USP25 VLDLR WASHC3 WHRN YTHDF3

Column: CAS-116-3066-s010.xlsx-Uterus_down-Uterus_M_612
Genes (47): AHR ANK2 AOC3 B4GALNT1 BCL2 C1QTNF2 CADM3 CFAP119 CFAP61 COBLL1 CPNE4 CRIP1 CXCL14 CYP8B1 EXOC3L4 FAM180B GIPC3 GRB14 IGFBP7 INMT ITGA7 L1CAM LDB3 MET MYO1B MYORG NCALD NRK PI16 PKD1L1 PLAC9 PPIC PRKG1 SCN9A SCUBE3 SELENOW SLC2A4 SLC7A4 SLIT3 SORT1 ST6GALNAC5 STS SYTL2 TAS2R13 TBXA2R UBE2E2 ZBTB40

Column: CAS-116-3066-s010.xlsx-Uterus_down-Uterus_M_645
Genes (18): CARD16 CASP1 CASP4 CSF2RB ECI2 ENG FES GLT8D1 GPR141 HAPLN3 IL32 IL3RA MLKL ORC5 PLRG1 QRSL1 SAAL1 VCAM1

Column: CAS-116-3066-s010.xlsx-Uterus_down-Uterus_M_646
Genes (11): ACOX3 ESM1 FAM43B FGF16 FGF2 GRIN2D PRG4 RHOJ THBS4 VASH1 ZSCAN10

Column: CAS-116-3066-s010.xlsx-Uterus_down-Uterus_M_66
Genes (111): ABLIM2 ACSS1 AIFM1 ANO3 AXL B4GALNT4 BCL2L2 BMP6 CALML4 CCDC102A CCDC3 CCDC69 CDC25A CDKN2B CFLAR CHRFAM7A CLIC5 CLNS1A CLSTN1 COMT CRIM1 CSDC2 CTDSP2 CXXC4 DNAI3 DRC2 DTL DUSP22 GARRE1 GAS2L3 GFRA2 GINS1 GORASP1 GPR156 GRK5 GSR HAGH HASPIN HSD11B2 KCTD16 KNSTRN LGALS8 LIMCH1 LITAF LMOD1 LRP10 MAFK MAML1 MAP1LC3A MARCKS MED10 MEF2D MIX23 MKX MOSPD2 MPHOSPH6 MRPS33 MTARC2 MUSTN1 NAAA NFASC NOD1 NOTCH3 NTF3 NUTM2E OGT OLFM2 OXSM PCDHA5 PDK1 PIANP PIAS3 PKD2 PLK1 PLK5 PRELP PTK2 PTPRS PYGL RASD1 RCAN2 REEP4 RIOK3 RNF185 SBSPON SCUBE2 SDR16C5 SH3BP4 SLC26A1 SLC35G6 SLC5A12 SLIT1 SMIM45 SNX25 SNX33 SORBS3 SUCO TGDS TJP2 TMBIM1 TNIP1 TNNC2 TONSL TSPAN4 UBE2T UQCC5 WDR87 WDR89 WTIP WWP2 ZNF556

Column: CAS-116-3066-s010.xlsx-Uterus_down-Uterus_M_660
Genes (39): ABCG5 ABCG8 CIPC CLBA1 CRK CROCC DCTN3 EPCIP FNDC3B GOLPH3 HOOK3 IDH3G IFNGR1 KLHL2 LARP4B MAP2K4 MAP3K14 MAPK8IP2 MUC19 PLAA PRMT7 RSPRY1 SEL1L SMAD2 SS18 TAX1BP1 TBC1D12 TBL1XR1 TERF2 TRIP12 TSLIG3C TSPAN32 TUBGCP2 UBXN2A USP38 VPS33B VSIG10L WDR73 YAP1

Column: CAS-116-3066-s010.xlsx-Uterus_down-Uterus_M_672
Genes (30): C2orf81 CD72 CHUK CLU DNAJC16 DUS4L FBXO5 GHDC HMGCL HSD17B8 IQCH MADCAM1 NEK4 NMRAL1 PDCD2L RNF135 SBNO1 SENP1 SLC30A5 SLC67A1 SMC1A SOD3 SUMF2 TAF1B TASOR2 TEX264 TM2D2 TMEM219 ZBTB35 ZNF688

Column: CAS-116-3066-s010.xlsx-Uterus_down-Uterus_M_723
Genes (16): AMMECR1L BACH1 CDK5RAP1 CHD7 CNN3 DLG3 DTX3L FAM149A GJA1 KDM7A MAPK6 MPP1 NRBF2 PJA1 RBMS1 TTC39B

Column: CAS-116-3066-s010.xlsx-Uterus_down-Uterus_M_725
Genes (11): ARL4C ARMCX3 FHDC1 GADD45A GEM PRKX SAT1 SLC26A8 SLC52A1 TGFA TGFB1

Column: CAS-116-3066-s010.xlsx-Uterus_down-Uterus_M_950
Genes (11): B4GALT6 CAP2 CDK6 EPDR1 HNMT HTR1E NLGN3 PGCKA1 PRKCB TFDP1 ZDHHC21

Column: CAS-116-3066-s010.xlsx-Prostate_up-Prostate_M_1069
Genes (44): A2M ANXA13 C1R C1S C3 CH25H CHRD COL15A1 CSGALNACT2 CTSA CTSC EPHB2 FGF7 FHIT GFPT2 GNS GPD1L HEG1 HGF IL27 LRP1 MCUB MGP MSC PRKCD RAB42 RASL11A RFLNB RNF141 SERPINF1 TGFBR2 TMTC1 TNFSF14 TPP1 TRABD2B VCAN ZNF134 ZNF154 ZNF45 ZNF549 ZNF551 ZNF611 ZNF671 ZNF682

Column: CAS-116-3066-s010.xlsx-Prostate_up-Prostate_M_115
Genes (36): AKAP13 ANO6 ASPH BCAR3 BICD2 BTBD18 CAPN2 CASK CRIM1 CRIP2 EDNRB EHD2 EXT1 FRY FYCO1 GGTLC1 KIAA0586 MSANTD3-TMEFF1 NCK2 NPTN PCDHGA12 PLA2G4A PLS3 PPIC PRICKLE2 PTGFRN SESTD1 SH3PXD2B SLC25A17 SPECC1 TINAGL1 TMEM43 UST UXS1 YAP1 ZFP36L1

Column: CAS-116-3066-s010.xlsx-Prostate_up-Prostate_M_119
Genes (30): ADAM20 AKAP10 ATRX BRD2 DHX40 FAM76B FCHO2 HELZ KBTBD4 MED13L MIB1 NCOA6 NF1 NIPBL PAN3 PARN RB1CC1 RBM33 RPA1 RSF1 SAP130 SETD2 SLU7 STAG2 TENT2 TOPORS TPR UBXN7 VIRMA WDFY3

Column: CAS-116-3066-s010.xlsx-Prostate_up-Prostate_M_1213
Genes (15): CALB2 CCL13 CLEC10A CMA1 CSF2RB CTSG FCER1A FCGR2B FCGR2C HDC HTR7 MAS1L MX2 PRR5L VCAM1

Column: CAS-116-3066-s010.xlsx-Prostate_up-Prostate_M_1215
Genes (20): ADA APOL1 ARHGAP17 ATP10A BEST1 DOC2B IL15RA KCNG2 MACO1 NFATC1 NPY4R2 PATZ1 PTPRE SERPINB9 SH2B3 SLC15A3 SPATA24 STX11 TNFRSF1B TNFSF9

Column: CAS-116-3066-s010.xlsx-Prostate_up-Prostate_M_1216
Genes (65): ADCYAP1 ADGRG3 ANKK1 APOLD1 AREG ARMC7 C2orf68 CCIN CDNF CFAP57 COL4A1 COQ6 DACT1 F2RL3 GEM GSTA4 IL33 IL33R ITPRIP KYAT1 LILRA5 LIN7B LXN MAP3K8 MCL1 MED7 MINAR1 MSN MYH9 NUP210L NVL PAPPA PICALM PLOD2 PLXNA4 PRXL2C RASA3 RFESD RNASE10 S1PR3 SAMD4A SAMSN1 SAXO2 SERPINE1 SERPINH1 SH3RF3 SLC9A3 SLC9B2 SPSB1 SRGN STC2 STKLD1 STOM SUOX SWSAP1 TACO1 TATDN3 YWHAH ZC3HC1 ZNF18 ZNF285 ZNF30 ZNF527 ZNF571 ZNF823

Column: CAS-116-3066-s010.xlsx-Prostate_up-Prostate_M_1218
Genes (53): ADCY2 AFAP1 AGPAT5 ALKBH6 AVEN BRD7 C1orf198 CBL CCDC138 CDADC1 COL12A1 CTTNBP2NL DENND5A FCSK FGF2 FMNL2 GLS GNG12 HDDC3 HEATR5A HS2ST1 IL6ST KIRREL1 LOXL2 MAMLD1 MGST2 MOCOS NFKBIL1 NIN NUMB OGFOD2 PALM2AKAP2 PIDD1 PLEKHA8 POLL RAB30 RASSF8 RNF169 RPP25L SERPINC1 SMC1B SMUG1 SMYD4 SNRNP35 SPART STK3 TAS1R1 TEX22 TOR1A TXN2 WWC2 ZNF385C ZNF76

Column: CAS-116-3066-s010.xlsx-Prostate_up-Prostate_M_1219
Genes (14): ADORA1 CCR7 CHEK2 FTL HSD3B7 IFITM2 IGFBP4 KCNK15 RAB3IL1 SERPINE2 TGFBI THBS2 TKTL1 TWIST1

Column: CAS-116-3066-s010.xlsx-Prostate_up-Prostate_M_122
Genes (295): A4GALT ABCA1 ABCB6 ABHD3 ACSL5 ADAMTS14 ADCY6 ADGRE5 ADORA2A AIRIM ALPK1 ANO4 AR ARHGEF3 ARID5A ARID5B ARRDC3 ATG7 ATP11A B4GALT5 BATF3 BAZ1B BBOX1 BCL6 BCR BMAL2 BMP2K C19orf12 C1GALT1 C1RL C1orf21 C2CD4B C4A C4B CACNA1D CALML4 CASP10 CCDC32 CCDC71L CCL11 CCL19 CCN4 CCP110 CD44 CD59 CDC7 CDKN3 CEBPB CEBPD CELF1 CERS1 CFAP251 CFAP68 CHI3L1 CHIT1 CHST11 CHST12 CISH CLSTN3 CMIP CMTM7 CNIH4 CRTC3 CSF1 CSF3 CTSB CYP21A2 CYP26A1 CYP26C1 CYP2R1 DAB2 DACH1 DCSTAMP DCUN1D3 DDIT4 DENND4A DGKH DHRS3 DIMT1 DLGAP4 DMAC2L DNAH6 DNAI7 DRAM1 DRAXIN DUSP22 E2F3 ECI2 EDN3 ELMOD2 ELOVL4 EML4 EN2 EPHB6 ERAP1 ERO1A ESR2 FABP5 FABP6 FADS3 FAM89A FBXO42 FGF18 FGF22 FHL2 FLOT1 FMO5 FNDC3B FNIP2 FOXO3B FRK FRMD4A FSTL3 FUBP1 FZD1 GALNT10 GARNL3 GAS2L1 GDF1 GEMIN5 GFRA2 GGN GJD4 GLT8D1 GLUL GPCPD1 GPRC5A GSC GSDMC HAPLN3 HAS3 HHIP HRH1 HTRA4 ICAM4 ICAM5 IER3 IER5L IFITM1 IFITM3 IFNAR2 IL13RA1 IL18BP IL20RA IL32 IL4R IL6 IRF2BPL ITGA10 JKAMP KCNK1 KCTD11 KDSR KHDRBS1 KRT72 KRT73 KRT75 LBH LEFTY1 LGALS12 LIF LIPG LMCD1 LMNB1 MAFK MAN2A2 MAOA MAP3K14 MAP4K4 MCHR1 MCMBP MEX3A MGA MIPOL1 MLF1 MLKL MLYCD MMP9 MPPE1 MSL1 MSX1 MTCL1 MTHFD1L MTMR4 MVP NANP NCOA7 NFE2L2 NOD1 NOM1 NPTX2 NR1I3 NUDCD1 NUP153 OSMR OTUD4 P2RY6 PANX1 PATL1 PCLO PF4V1 PGM2L1 PGS1 PHF11 PHLDA1 PIM1 PKLR PKP4 PLD5 PLEKHA4 PLSCR1 PNRC1 PPP1R18 PPP4R4 PRDM1 PRMT2IP PROK1 PRRC2C PTDSS1 PTGES PTGIR PTMA PTP4A3 PTTG1IP RALGDS RARRES1 RBM7 RBMXL2 RCAN1 RCL1 RDH10 RGS16 RGS9BP RUBCNL SCPEP1 SELE SEMA3D SEMA4B SEMA7A SERPINA10 SERPINB3 SERPINB4 SESN1 SGF29 SGK3 SH2D1B SH3GL3 SIRPA SLC19A3 SLC25A45 SLC37A3 SLC38A9 SLC43A3 SLC51A SLC6A7 SMARCD2 SMARCD3 SMCO2 SNCAIP SOX4 SPP1 SPRED3 SUPT16H SUSD6 SYT1 TAF4B TANC1 TBCCD1 TCP11X2 TEAD2 TGM2 THBS1 TLCD2 TM4SF19 TMCC3 TNFAIP2 TNFAIP6 TNFRSF10A TNFRSF10D TRAP1 TREM1 TRIM4 TRIM47 TRIP10 UAP1L1 UBXN1 UGCG USP40 VAMP2 YY2 ZFHX3 ZNF343 ZNF385C ZNF69 ZNF726

Column: CAS-116-3066-s010.xlsx-Prostate_up-Prostate_M_123
Genes (46): ADAMTS15 ADAMTS4 BCDIN3D BDKRB1 BDKRB2 BHLHE40 C11orf96 COL18A1 COL27A1 DUSP5 EGR2 ERCC6 FOSL2 GADD45A GADD45B GP6 GPAT2 IFT70A JUNB KBTBD6 KBTBD7 KLF10 LGALS3 METRNL MMP19 MYC OSM PDP2 PXDC1 RBM45 RBM4B RGS17 RNF122 SLC2A3 SOCS3 SPG21 VASN ZFP36 ZIK1 ZNF112 ZNF16 ZNF253 ZNF530 ZNF606 ZNF607 ZXDA

Column: CAS-116-3066-s010.xlsx-Prostate_up-Prostate_M_1283
Genes (32): ACSS3 ADAM22 ADGRF3 ADGRL2 ATG16L1 ATG9B BMP4 CACHD1 CDO1 CNTN4 CTTNBP2 EPHA3 ESM1 F2R FRZB KITLG MCC MKNK2 NPC2 PCDH18 QPCT RASGRF2 SETBP1 STXBP4 SYNE1 TCF21 TMEM63B TRO TSPAN15 TUFT1 TWIST2 VSTM4

Column: CAS-116-3066-s010.xlsx-Prostate_up-Prostate_M_130
Genes (33): ANKRD40 ARLN BNIP3L CAP2 CCSER2 CFL2 CNKSR3 CSDE1 ITPRID2 KIFBP MAP3K20 MBNL2 MICU1 NCOA1 NFATC3 NKIRAS1 OSBPL11 PCMT1 PPP3CB PTPN21 RBM24 SH3BGR TATDN1 TENT4B TIAM2 TLCD4 TMEM170B TMX4 USP25 VAMP3 WIPF3 WNK1 YIPF2

Column: CAS-116-3066-s010.xlsx-Prostate_up-Prostate_M_1300
Genes (29): AGPAT4 AIFM2 ARSB ATL3 CLIC4 GASK1A HOXB2 KCND3 LRCH3 MAN1A2 MAPK14 OSTM1 PEA15 PWP1 RAB31 RAD1 ROCK2 SGIP1 SLC35E4 TNPO1 TSLIG3A TXNRD1 ZFP92 ZNF223 ZNF254 ZNF396 ZNF43 ZNF81 ZNF85

Column: CAS-116-3066-s010.xlsx-Prostate_up-Prostate_M_1303
Genes (14): DARS1 EFR3A EVI5 HECTD1 LRPPRC NBN NCKAP1 OPA1 POLA1 RAB3GAP1 ROCK1 SEC24B SPSB2 TOR2A

Column: CAS-116-3066-s010.xlsx-Prostate_up-Prostate_M_133
Genes (41): ARMC1 CAPN7 CCDC6 CCDC91 CCNI DCPH1 DNAJC13 DPP8 ERCC6L2 EXOC6B FAM204A FBXL3 FIG4 GTF2A1 H2AZ2 HMGN4 KIAA1191 KLHL7 MEGF9 MRPL35 MRS2 NAA30 PCNP PDK3 PPP2R5C RAD21 RHOT1 RPE SCAPER SIRT1 SLC25A46 SPOPL SPRYD7 TMED8 TYW3 VEZT ZMYND11 ZNF148 ZNF644 ZYG11B ZZZ3

Column: CAS-116-3066-s010.xlsx-Prostate_up-Prostate_M_1357
Genes (32): ADGRA2 APH1A BEND3 CBX7 CLIP3 CRACD CRYZ CTF1 FZD7 HHIPL1 KCTD7 KIZ KLHL10 MAP6 MASP1 MEX3B MIS18A MIX23 NDC80 PGR PHF13 PLEKHH2 POLR3B PRKCA ROR2 SCML2 TMEM9B TMSB15B TRPM3 ZNF250 ZNF503 ZNF516

Column: CAS-116-3066-s010.xlsx-Prostate_up-Prostate_M_1391
Genes (26): ANLN ARHGAP11A BLM BRCA1 BUB1 CCDC150 CENPL CEP152 CEP55 CGRRF1 CKAP2L DLGAP5 INCENP KIF15 KIF2C KIF4A NCAPG2 NEIL3 NUF2 OXNAD1 PIMREG RACGAP1 RDM1 SGO2 SMC4 TPX2

Column: CAS-116-3066-s010.xlsx-Prostate_up-Prostate_M_1481
Genes (45): AEBP1 ARHGAP21 CNOT11 COG2 CPED1 CPQ CPVL DKK3 DPT DZIP1 FBLN5 FBXL7 FKBP9 GAB2 GNAI2 GPM6B GSN GXYLT2 HTRA1 IGFBP7 JCAD LRP6 LRRK2 LRRN4CL MAN1C1 MFGE8 NAGA NEURL2 OGN PCDH9 PCOLCE2 PRSS23 PXK RECK RGL1 RNF130 ROR1 SEPTIN11 SPARC SPARCL1 SPRYD4 SSPN TIMP2 TTC28 ZNF544

Column: CAS-116-3066-s010.xlsx-Prostate_up-Prostate_M_15
Genes (393): ABI3 ACKR2 ACKR5 ADAMTS2 ADAP2 ADGRE2 ADORA3 AIF1 ALDOC ALOX5AP AMDHD1 ANKRD55 AOAH APBB1IP APOBR APOC2 AQP9 ARHGAP9 ARHGDIB ARL11 ARRB2 ASCL4 ASGR2 BIN2 BST2 BTBD17 BTK C19orf38 C1QA C1QB C1QC C1orf162 C20orf202 C3AR1 C4BPA C4BPB C5AR1 C5AR2 C5orf58 CACNA1I CALCB CALHM6 CARD8 CASS4 CATSPER1 CCDC200 CCL18 CCL21 CCL24 CCL3 CCL3L3 CCL4 CCL4L2 CCR1 CCR2 CCR5 CD14 CD151 CD163 CD163L1 CD180 CD1D CD200R1 CD209 CD300A CD300C CD300LB CD300LF CD33 CD4 CD53 CD68 CD69 CD7 CD74 CD79B CD86 CDX1 CEACAM21 CEACAM4 CEBPE CERKL CES2 CFP CHST13 CLDN10 CLEC12A CLEC12B CLEC4A CLEC4D CLEC4E CLEC4G CLEC5A CLEC7A CLEC9A CLECL1 CORO1A CR1 CRTAC1 CRYBB1 CSF1R CSF2RA CSF3R CST7 CTLA4 CTSS CTSW CX3CR1 CXCR1 CXCR4 CYBB CYP8B1 CYTH4 CYTIP DLEU7 DOCK10 DOCK2 DOK2 DOK3 DRC8 EBI3 ERAP2 EREG ERMN ERP27 F13A1 FAM181A FCAR FCER1G FCER2 FCGR1A FCGR2A FCGR3A FCGR3B FCN1 FERMT3 FFAR3 FGD2 FGR FMNL1 FMNL3 FOLR2 FPR1 FPR2 FPR3 FYB1 GAB3 GAPT GIMAP1-GIMAP5 GIMAP2 GMFG GNGT2 GNLY GPR141 GPR171 GPR183 GPR34 GPR65 GPR82 GPRIN3 GRAP GRAPL GRK7 GTF2IRD1 GTSF1 GZMB GZMM HASPIN HAVCR2 HCK HCLS1 HCST HES5 HK3 HLA-DMA HLA-DMB HLA-DOA HLA-DPA1 HLA-DPB1 HLA-DQA1 HLA-DQB1 HLA-DRA HLA-DRB1 HLA-DRB5 HMOX1 HOXA10-HOXA9 HPCAL1 HSPA6 HTR3A IGF1R IGSF6 IKZF1 IL10 IL10RA IL12RB1 IL18RAP IL1R2 IL2 IL21R IL2RA IL7R INSYN2B IRS4 ITGA4 ITGAM ITGAX ITGB2 ITK KCNAB2 KCNE1 KCNK13 KIF13B KL KLKB1 KLRD1 KLRG1 LAIR1 LAPTM5 LCP2 LILRA1 LILRA2 LILRA6 LILRB1 LILRB2 LILRB3 LILRB4 LILRB5 LIN7A LINGO3 LRRC25 LST1 LY86 LYL1 LYPD6 LYVE1 M1AP MAP3K5 MARCO MCEMP1 MDK MEFV METTL3 MFNG MGAM MGAM2 MILR1 MNDA MPEG1 MRC1 MS4A14 MS4A4A MS4A4E MS4A6A MS4A7 MSR1 MTFMT MYO1F NCF2 NCF4 NFAM1 NFKBID NKG7 NLRC4 NLRP12 NLRP3 NLRP6 NOD2 NSMCE4A NT5DC4 OLIG1 OLR1 OSCAR P2RY13 PADI2 PADI4 PARVG PDPN PDZD2 PEAK3 PEX10 PIK3AP1 PIK3CG PIK3R5 PIK3R6 PLCB2 PLEK PLXNC1 PMCH PPP1R16B PREX1 PRF1 PRR5-ARHGAP8 PSTPIP1 PTGDR PTGER4 PTPN22 PTPRC RAB39A RASGRP1 RASGRP3 RASGRP4 RASSF4 RCSD1 RD3 RENBP REV1 RGS1 RGS18 RGS19 RNASE2 RNASE6 RTP5 RUNX3 S100Z SASH3 SCIMP SELPLG SERPINA1 SFT2D2 SH2D4B SH3KBP1 SIGLEC1 SIGLEC10 SIGLEC11 SIGLEC12 SIGLEC14 SIGLEC16 SIGLEC5 SIGLEC7 SIGLEC9 SIPA1 SIRPB1 SIRPB2 SLA SLAMF8 SLC11A1 SLC16A6 SLC2A6 SLC31A2 SLC5A10 SLC7A7 SLC9C1 SLCO2B1 SLFN14 SMAP2 SNX10 SNX20 SPI1 SPNS3 SREBF2 SRGAP2 SSBP3 SSH2 ST8SIA4 STAB1 STMN3 SULT1A2 SULT1B1 SUSD3 SYNDIG1L TAGAP TASL TBX21 TENT5A TFEC THEMIS2 TIPE2 TLR2 TLR6 TLR7 TLR8 TMEM106A TMEM150B TMEM236 TMEM52B TNFRSF8 TNFRSF9 TNFSF8 TPRG1 TRABD2A TREM2 TREML1 TRPM2 TYROBP VAV2 VENTX VNN2 VSIG4 WAS WDFY4 XCL1 ZBED2 ZNF395

Column: CAS-116-3066-s010.xlsx-Prostate_up-Prostate_M_1535
Genes (38): ABCC9 ACVR1 AGAP5 ANTXR1 APPL1 ARHGAP24 ASCC2 C10orf95 CAMK2D CNOT4 CNTD1 COQ4 DENND5B EDC3 EPS8 H4C11 KCNJ8 KHDRBS3 KLF6 LAMC1 LBHD1 MORF4L1 PIK3CA PMFBP1 POLDIP3 PRR22 RASAL2 RBM10 RING1 SOS2 SRGAP2B SRGAP2C STX2 TCP11L1 TRAF6 XYLT1 ZBTB48 ZEB1

Column: CAS-116-3066-s010.xlsx-Prostate_up-Prostate_M_1684
Genes (19): CAPN7 DNAJC13 DPP8 ERCC6L2 EXOC6B FIG4 KLHL7 MEGF9 PCNP PPP2R5C RAD21 RHOT1 SCAPER SLC25A46 TMED8 ZMYND11 ZNF148 ZNF644 ZYG11B

Column: CAS-116-3066-s010.xlsx-Prostate_up-Prostate_M_1758
Genes (53): ADAP2 AIF1 ASGR2 C3AR1 CCL18 CCL24 CCR1 CD14 CD163L1 CD300C CFP CHST13 CR1 CRYBB1 CYBB FCER1G FCGR1A FCGR2A FCN1 FERMT3 HCK HK3 HMOX1 HSPA6 ITGB2 LILRA1 LILRA2 LILRA6 LILRB2 LILRB3 LRRC25 LYPD6 MARCO MNDA MSR1 NCF2 OSCAR PADI2 PIK3AP1 PLEK RAB39A SERPINA1 SIGLEC7 SIRPB1 SLC16A6 SPI1 SSBP3 TFEC TIPE2 TLR8 TMEM106A TMEM150B TYROBP

Column: CAS-116-3066-s010.xlsx-Prostate_up-Prostate_M_1892
Genes (61): ACKR1 APLNR ARHGAP29 BAALC BCL6B BLID BMP2 CCRL2 CD55 CD93 CLDN5 CLIC2 DEPP1 DLC1 DLL4 DYNLT5 ECSCR EMP1 ENG EPB41L3 FAM110D FAM167B FLT1 GJA4 GJA5 GLDN IL3RA LGI2 LRRC32 MCTP1 MFAP3 MMRN1 NOS3 NQO2 PCDH12 PCDH17 PIK3R3 PLEKHG1 PROS1 PROX1 RAPGEF5 RBP5 RELL1 S1PR1 SCARF1 SDCBP SEMA6B SH3BP5 SLC10A6 SLCO4A1 SNRK SPNS2 SPRY1 STC1 TACR1 TCF15 TCF19 THBD TLL1 UPP1 ZNF385D

Column: CAS-116-3066-s010.xlsx-Prostate_up-Prostate_M_1896
Genes (9): APOL1 IL15RA PTPRE SERPINB9 SH2B3 SPATA24 STX11 TNFRSF1B TNFSF9

Column: CAS-116-3066-s010.xlsx-Prostate_up-Prostate_M_1900
Genes (53): ANKK1 ARMC7 C2orf68 CCIN CDNF CFAP57 COL4A1 COQ6 DACT1 GEM GSTA4 IL33 ITPRIP KYAT1 LILRA5 LIN7B LXN MAP3K8 MCL1 MINAR1 MSN MYH9 NUP210L NVL PAPPA PICALM PLOD2 PLXNA4 PRXL2C RASA3 RFESD RNASE10 S1PR3 SAMD4A SAMSN1 SAXO2 SERPINE1 SERPINH1 SH3RF3 SLC9B2 SPSB1 SRGN STC2 STKLD1 STOM SUOX SWSAP1 TACO1 TATDN3 YWHAH ZC3HC1 ZNF18 ZNF30

Column: CAS-116-3066-s010.xlsx-Prostate_up-Prostate_M_1948
Genes (11): AIFM2 ARSB ATL3 KCND3 MAN1A2 MAPK14 RAD1 ROCK2 SLC35E4 TNPO1 TXNRD1

Column: CAS-116-3066-s010.xlsx-Prostate_up-Prostate_M_199
Genes (101): ABI3 ACKR5 ADGRE2 ALOX5AP AOAH APBB1IP APOBR ARHGAP9 ARL11 ARRB2 C1orf162 C5AR1 C5AR2 CASS4 CATSPER1 CCL21 CCR2 CD180 CD200R1 CD300A CD300LF CD53 CD86 CDX1 CEACAM21 CES2 CLEC12A CLEC12B CLEC4A CLEC4D CLEC5A CLECL1 CORO1A CSF2RA CSF3R CTSS DOCK2 DOK2 EREG ERP27 FCAR FCER2 FCGR3A FGD2 FGR FMNL1 GPR183 HAVCR2 HCLS1 HCST HLA-DMB IGF1R IL10 IL10RA IL12RB1 IRS4 KCNAB2 KCNK13 LAPTM5 LINGO3 MEFV MGAM2 MYO1F NCF4 NFAM1 NLRC4 NLRP3 NLRP6 NT5DC4 PARVG PDPN PEX10 PIK3CG PIK3R5 PMCH PREX1 PSTPIP1 RGS19 SASH3 SCIMP SELPLG SIGLEC5 SIRPB2 SLA SLC31A2 SLC7A7 SMAP2 SNX10 SNX20 SULT1A2 SUSD3 TAGAP THEMIS2 TLR2 TNFSF8 TRABD2A TREML1 TRPM2 VNN2 WAS WDFY4
